Paper: PMC12790313
Source: Rummagene, which extracts columns of genes from supplementary tables. Genes are given as human symbols even where the study used another organism, and not in the table's order.

Column: ADHM-15-0.nxml-Table_2-Gene
Genes (6): BGLAP, BMP2, RPL32, RUNX2, SP7, SPP1

Column: ADHM-15-0-s001.docx-0-Protein
Genes (86): ACAN, ADAMTS2, ADIPOQ, AGRN, AHSG, ALPL, ANGPTL2, ANGPTL5, ANXA2, BGN, C1QTNF3, C1QTNF5, COL10A1, COL11A1, COL11A2, COL12A1, COL1A1, COL1A2, COL27A1, COL2A1, COL3A1, COL4A1, COL4A3, COL4A6, COL5A1, COL6A1, COL6A2, COLEC12, COMP, CPN2, CTHRC1, DCN, EMILIN1, EPYC, FBLN5, FBN1, FER, FGL1, FN1, HAPLN1, HAPLN3, HSPG2, HTRA1, LAMA3, LAMA4, LAMB2, LAMC1, LAMC2, LOX, LOXL2, LOXL3, LRRC15, LUM, MATN2, MFAP4, MGP, MMP13, MMP15, MMP2, MMP9, MMRN2, NID1, NID2, OGN, PCOLCE, PGM5, PLOD3, PTPRZ1, SGCD, SNTB1, SNTB2, SPON1, SRPX2, TGFB1, TGFB2, TGFBI, TGM2, THBS1, THBS4, TIMP2, TIMP3, TNN, TNXB, VCAN, VIT, VWA1
